Paper: PMC7616564
Source: Rummagene, which extracts columns of genes from supplementary tables. Genes are given as human symbols even where the study used another organism, and not in the table's order.

Column: EMS189791-supplement-Supplementary_Materials.docx-1-Unnamed_0
Genes (4): PC PCSK5 PCSK7 PCSK9
